Paper: PMC12056145
Gene lists read by software from the paper's tables and supplementary files (Rummagene). Names were converted to human gene symbols, whatever the organism studied; row order is not kept.

Column: 41598_2025_Article_382.nxml-Table_3-Marker
Genes (10): NLRP3, HMGB1, CXCL8, TNF, TLR9, IL10, IL6, IL18, PF4, CD40LG

Column: 41598_2025_382_MOESM1_ESM.docx-0-Variable
Genes (15): SELP, NFKB1, IL10, NLRP3, IL6, CD40LG, IL18, PF4, TLR9, CXCL8, HMGB1, MMP8, CCL5, ELANE, MPO

Column: 41598_2025_382_MOESM1_ESM.docx-3-HUGO_Gene; 41598_2025_382_MOESM1_ESM.docx-4-HUGO_Gene
Genes (23): ELANE, PGK1, CD40LG, TLR9, PF4, GUSB, IL1B, MMP8, CXCL8, TBP, TNF, CCL5, HMGB1, SDHA, NLRP3, MPO, IL10, SELP, RPLP0, LDHA, IL6, CRP, IL18
